Paper: PMC6676441
Source: Rummagene, which extracts columns of genes from supplementary tables. Genes are given as human symbols even where the study used another organism, and not in the table's order.

Column: ol-18-03-2923.nxml--Unnamed_1
Caption: 141 downregulated circRNAs. The top 40 differentially expressed circRNAs in PDAC are presented in **Table I**  Top 40 differentially expressed circRNAs in pancreatic ductal adenocarcinomaHost geneNOL10TADA2AFAM120BMTHFD1LPOLR3CSOX13KAT7VDAC2ZMYM2LOC100507412SFMBT1RANBP1PGPEP1PTPRAFCHO1GRB10FAM124AEXOC4SEC24ARPPH1NBASFCHSD2SLC25A13LRIG2USP34PTK2GGNBP2ZC3H7ASNORD116-14PPP2R5CGTF2IBRWD1PPP1R12CAXIN1ZDHHC4SETD2
Genes (33): ZC3H7A PPP1R12C FAM120B SFMBT1 AXIN1 NBAS MTHFD1L GGNBP2 USP34 SEC24A PPP2R5C SLC25A13 ZMYM2 EXOC4 GTF2I PGPEP1 FCHO1 SETD2 TADA2A ZDHHC4 GRB10 SOX13 NOL10 RANBP1 KAT7 FAM124A LRIG2 POLR3C PTK2 VDAC2 PTPRA BRWD1 FCHSD2
